Gene lists read by software from the paper's tables and supplementary files (Rummagene). Names were converted to human gene symbols, whatever the organism studied; row order is not kept.

Genes (23): ATOH1, BARX1, EBF4, FOXC1, FOXD4, HES7, HEYL, HOXC10, HOXC11, HOXC4, HOXC6, HOXC8, HOXC9, HSF4, IRF7, POU4F1, SIX2, TLX2, VAX2, ZDHHC11, ZFR2, ZNF467, ZNF556
Column: 12920_2020_775_MOESM1_ESM.docx-0-Unnamed_0
Caption: were kept for further analysis (The selected 23 TFs are listed in Supplementary Table **S1**)  Additional file 1: Table S1. The 23 transcript factors identified as prognostic features

Paper: PMC7504662
